Gene lists read by software from the paper's tables and supplementary files (Rummagene). Names were converted to human gene symbols, whatever the organism studied; row order is not kept.

Genes (280): APOE, PZP, ACOX2, SLC35A2, CTSZ, TCEAL1, IQGAP1, MAMLD1, OTOF, GFAP, NTAQ1, TNFAIP8, SGK3, LAMA4, TAGLN, PHLPP1, LMO4, TMCO1, JCHAIN, IL33, KIN, PARP9, PDSS2, BUD23, C1QA, LHB, GIMAP4, APOA4, HCK, GNA12, UBLCP1, POFUT4, ISG15, GBP5, DOK3, P2RX4, PLEK, GDPD2, NPHP1, TRADD, TMEM9, ANP32E, DNAJB9, PPIL3, APOD, DUS3L, HSPB1, AMIGO1, SLC16A7, PRKD1, SASH1, SAMHD1, PEDS1, FLNB, PLOD1, URI1, HMGCS1, SYNM, S100A6, KLC1, XDH, PNCK, IFIT3, RBM45, GRN, HPX, MFGE8, TAX1BP3, CCDC88B, CD109, MEF2C, LGMN, IGFBP7, MYT1, TSPAN5, STAT1, DIRAS1, TREX1, CEP68, S100A8, TGM2, MYG1, PODXL, DNAJA4, IFI16, WAS, CD5L, TDP2, MICU2, HCN3, PLCG2, STEAP4, ASB3, FKBP7, HSPG2, VIM, SCAMP1, C5, GPR107, MSN, DOCK2, DPH6, WDR53, FN1, GBP2, GNMT, HSPB8, STAT3, MPO, TBC1D2B, FOXO1, CBS, IL34, ST3GAL1, USP21, MPEG1, CIRBP, GPC5, TAPBP, APOB, SMOC1, SOD3, P2RY12, PLIN4, PTX3, GBP6, ACP2, CPS1, RBM33, C4A, CP, LARGE1, CD14, FGB, CYB5A, SPARC, CD44, VASP, HMGB2, FUNDC1, CARD9, TMEM43, HOPX, C1QC, ERCC6L2, ECM1, FGA, ZDHHC6, CFB, CASP1, CTSS, TSPYL4, SCG5, LDLR, TOE1, PSD, CST3, NFKB2, VWA1, FGF2, LAMTOR4, LGALS3, VSTM2A, VAV1, SH3D19, CLCN7, CTSC, KLF15, TPM4, PLG, PGLYRP1, H6PD, TGM1, ADRA2A, TES, FGF1, GLIPR2, S100A9, CLIC1, NAV1, FCER1G, NFKBIE, HP, CTC1, ADAM15, HMGA1, DALRD3, SCOC, MVP, FGG, DCAF8, PRDM8, B3GAT1, CNTF, SPOCK1, LGI4, HSPB6, TBC1D2, ANXA4, NMNAT1, APOA2, LSP1, DHRS1, RNASE4, IFIT1, C8A, STS, CRYAB, ABHD4, OTUB2, CAPG, B2M, RECQL, AIF1, IFIT2, USP2, S100A4, DOHH, SAMD8, EIF4EBP2, RAC2, CTSH, RBM3, CLTRN, CLU, RNF213, TIFA, GPR151, NIM1K, DSG3, TMSB4X, C1QB, CPB2, FETUB, A2M, HRG, ASPG, LCN2, ABCC10, KCTD21, LGALS3BP, GAPDHS, ANXA2, FCGRT, POLG2, ARMCX2, ABCA1, TH, VWF, QDPR, DDX21, BIN2, CD93, C3, SKAP2, NUDT9, GSDMD, TCN2, AKT1, SYNE3, FLNC, AMBP, OSMR, LGALS9, PLAT, TF, ITIH4, DCAF12, ABCB11, MB, RDH10, ITPR2, STOM, LYZ, PHRF1, HPGDS, DYNC2I1, VTN, TUBG1, MAPKAPK2
Column: Data_Sheet_4.CSV--KO_Name

Genes (131): RASL11B, CBFB, TIMMDC1, DNAJB9, DYNC2I1, TIFA, DDX21, GBP5, LGI4, AIF1, PRCP, NFKBIE, LHB, SHARPIN, ECM1, APOA1, HMOX1, TNFAIP8, CEP68, C4A, ENPP2, STEEP1, BRD3, HSF1, SGK3, P2RY12, LMO4, MPEG1, NPHP1, PGLYRP1, AMIGO1, GRP, MMRN1, HDAC8, BRAT1, LGMN, FGD2, CLN5, TCEAL1, MEF2C, SYT10, VASP, HPGDS, DHRSX, NSA2, SDF4, PLEK, ACP2, ARHGAP45, VAV1, CTSL, PPIL3, PM20D1, HSD17B7, CDH12, A2M, MB, DOK3, IRS2, HIF1AN, BUD23, RBM3, FGF2, PNCK, HDDC3, WDR53, DNAJC28, ITFG2, ATAD2, PHRF1, TIMP2, SSNA1, ST3GAL2, LCN2, SPRY3, PDSS2, GGCX, CD14, OGG1, DALRD3, GSDMD, OSMR, STS, PSTK, OTUB2, KIN, RNASE4, CNTF, PIAS2, NFKB2, XDH, ZFAND1, ALG1, HSPB8, LYZ, CIRBP, P2RX4, FBXW5, DNTTIP1, IGF2, CST3, UBLCP1, GALNS, HRG, ADAM15, CTSC, CHST2, DPH6, CYP4F3, IMP3, MAPKAPK2, SPARC, SCG5, MFGE8, DSG3, FBXL8, CD59, ARMCX2, GPR151, TMEM260, IGSF1, CARD9, GPR62, ANKRD13A, KIF23, FETUB, DOHH, SRXN1, TYW3, RAC2, APOD
Column: Data_Sheet_5.CSV--KO_Name

Paper: PMC13684795
